Paper: PMC8846521
Gene lists read by software from the paper's tables and supplementary files (Rummagene). Names were converted to human gene symbols, whatever the organism studied; row order is not kept.

Column: pone.0264024.s003.xlsx-108-switch-Symbols
Caption: 58 HER2-enriched, and 98 Basal-like and we identified a total of 108 switch genes (**S1 Table**)  Basal-like specific switch genes.The table is composed of two separated sheets. The first sheet reports the complete list of 108 switch genes found to be specific for basal-like breast cancer subtype. The second sheet reports the complete list of 11 switch gene whose activation was found to be associated with the worst prognosis from the KM survival analysis on the TCGA breast invasive carcinoma patients.(XLSX)  Click here for additional data file
Genes (102): CD80, PLAUR, MEX3A, HPDL, PLAAT1, CCDC167, AIM2, LEMD1, SMC1B, TMC5, ART3, CHRNA5, CHAC1, RNASEH2A, PRAME, SH2D2A, CHAF1B, MCM4, GINS4, PRR19, ABRACL, LAG3, PRR7, PPP1R14B, ZBED2, FEN1, RCOR2, CFAP43, FCGR1A, CCL7, MFSD2B, PHGR1, VGF, OASL, CCDC150, RELT, PSRC1, REEP6, XIRP1, LSR, B3GNT4, CSAG3, SYNPO2L, A2ML1, GPR84, HMGA1, NXNL2, RERG, SLC52A2, CDCA7, C2CD4D, KCNJ10, SLCO5A1, KCNK5, LAMP3, CENPW, RASD2, ULBP1, NFE2L3, GGH, CENPN, GBP5, SCN2A, ETV7, LRP8, HORMAD1, SERPINA5, CDC7, DSCC1, SMC4, SLC7A11, PRSS27, TMEM171, DDIAS, FCN2, GPSM2, OTX1, TLX1, TIGIT, TFR2, C5orf46, ADAM19, APOBEC3A, ARHGEF39, PARPBP, CT83, RRM2, NMU, CTPS1, CHEK1, TNFRSF9, STMN1, SLC26A9, TUBA1C, SLC2A6, SLC39A4, FER1L5, BOP1, PSAT1, GSDMC, DDN, ABCC11

Column: pone.0264024.s003.xlsx-11_sel-Symbols; pone.0264024.s004.xlsx-Foglio1-Genes
Genes (11): RCOR2, DSCC1, CENPN, PRAME, GINS4, GSDMC, CDCA7, SLC7A11, TUBA1C, LRP8, CTPS1
